Paper: PMC12711872
Gene lists read by software from the paper's tables and supplementary files (Rummagene). Names were converted to human gene symbols, whatever the organism studied; row order is not kept.

Column: 44298_2025_165_MOESM5_ESM.xlsx-Primer_Table-Gene_Target
Genes (6): GAPDH, CXCL10, CCL2, CCL4, OCA2, IL6
